Paper: PMC11103399
Gene lists read by software from the paper's tables and supplementary files (Rummagene). Names were converted to human gene symbols, whatever the organism studied; row order is not kept.

Column: ijmsv21p1103.nxml-Table_3-Gene_name
Genes (24): NGB, TYRO3, MYCN, CP, HCAR1, DPEP1, KRT16, ALB, MT1G, CBS, TUBB4A, SLC7A11, TFAP2A, HILPDA, NOX4, KRT6B, GPX3, UCHL1, CA9, LCN2, SCD, CDKN2A, ETV4, GDPD5
